Paper: PMC3117738
Gene lists read by software from the paper's tables and supplementary files (Rummagene). Names were converted to human gene symbols, whatever the organism studied; row order is not kept.

Column: 1750-1326-6-32.nxml--Gene
Caption: studies, all of them implicating a variety of processes apparently contributing to HD pathogenesis [6-**1**]  Candidate gene and SNP characteristicsESRRAMFN2NRF-1NRF-2PPARGC1BPPARGSIRT1TFAM
Genes (7): SIRT1, NFE2L1, PPARG, PPARGC1B, MFN2, TFAM, ESRRA
